Paper: PMC12155275
Source: Rummagene, which extracts columns of genes from supplementary tables. Genes are given as human symbols even where the study used another organism, and not in the table's order.

Column: ijms-26-05112.nxml-Table_2-Gene_Symbol
Genes (38): APLP2, MAPK8, CCL20, CXCR4, MFAP2, C1S, TEX19, TMCC1, GALC, LYRM1, PSMB9, RIOK3, KISS1, RARB, CXCL8, IL6, TAF1D, ZNF177, OSR2, ALDH1A3, NAP1L5, SNX19, ZNF568, INHBA, ABCB1, TMEFF2, LAMC2, APOE, PMEPA1, CD74, NFKBIZ, CXCL1, MFSD6, CLU, PAG1, FGF2, CNRIP1, ARRDC4

Column: ijms-26-05112.nxml-Table_3-Gene_Symbol
Genes (50): NFKBIZ, TAF1D, MATR3, SNX19, ZNF568, MFSD6, CXCL8, ARMCX4, RARB, IFIT1, CDK6, ARRDC4, LYRM1, CD74, CXCR4, PDAP1, GALC, PLEKHA8, IL6, RIOK3, CCL20, PMEPA1, OSR2, NAP1L5, TMCC1, PAG1, CXCL1, KISS1, C1S, LAMC2, IGFBP3, TMEFF2, ABCB1, FGF2, MAPK8, PSMB9, TEX19, AKT3, TFRC, TRIM59, ZNF177, MFAP2, GJA1, APLP2, APOE, CLU, INHBA, CNRIP1, ALDH1A3, MT1M
